Paper: PMC3527122
Source: Rummagene, which extracts columns of genes from supplementary tables. Genes are given as human symbols even where the study used another organism, and not in the table's order.

Column: pone.0051667.pdf-1-Population
Genes (17): ABCA4 ART1 CA4 CRB1 IMPDH1 ODF1 PDCD2 PRPF3 PRPF31 PRPF8 RHO RP1 RP2 RP9 RPE65 RPGR TULP1
